Paper: PMC10316737
Gene lists read by software from the paper's tables and supplementary files (Rummagene). Names were converted to human gene symbols, whatever the organism studied; row order is not kept.

Column: KEPI_18_2230686.nxml--Gene; KEPI_18_2230686.pdf-3-Gene
Caption: significantly demethylated when comparing T1 and T4 in the stress session (P < 3.87E–05; **Table 3**)  Effects of acute stress on highly stable DNAm probesGSRYARS2KLC1CHSY1EI24LZTR1WDR55RAB19ZNF563CDKN2D
Genes (10): YARS2, ZNF563, RAB19, CDKN2D, LZTR1, CHSY1, GSR, WDR55, KLC1, EI24
